Source: Rummagene, which extracts columns of genes from supplementary tables. Genes are given as human symbols even where the study used another organism, and not in the table's order.

Genes (7): CP FTH1 GPX4 HMOX1 NCOA4 SLC2A1 SLC7A11
Column: 5361241.f3.xlsx-Sheet1-Table_S2_Primer_sequences_used_for_qRT-PCR
Caption: Table S2: primer sequences used for qRT-PCR  Click here for additional data file

Genes (635): ABCA10 ABCA9 ABCC9 ABCG2 ABHD4 ACKR3 ACTBL2 ADAD2 ADAM28 ADAMTS15 ADAMTS7 ADAMTSL4 ADCY10 ADGRA2 ADGRG7 ADGRL1 ADGRL3 ADH7 ADSS1 AFF2 AIFM2 AKR1C1 AKR1C2 AKR1C3 ALDH1A1 ALDH1A2 ALDH2 ALPG ALPP AMTN ANGPT1 ANGPTL2 ANGPTL4 ANKRD33 ANKUB1 ANXA2R APCDD1 APCDD1L APOD AQP9 ARHGAP33 ARHGAP40 ATF3 ATG9B ATP2B4 ATP8B3 B3GALT5 BAMBI BCAM BCHE BCL2L10 BDKRB1 BDKRB2 BLACAT1 BNIP3L BOC BSPRY BTBD16 BTK C1QL1 C1QTNF3 C2CD4A C3orf18 C5AR1 C5AR2 C6orf163 CA13 CA9 CACNA2D1 CACNG8 CALB1 CALCRL CALHM5 CAMK1D CAMK2N2 CAMK4 CARMIL2 CAV1 CAVIN3 CBLN3 CBX5 CCDC102B CCDC3 CCL20 CCL21 CCL26 CCL5 CCN3 CD22 CD74 CDH5 CDH6 CEACAM7 CEL CEMIP CFAP54 CFH CFHR3 CFI CH25H CLCA2 CLCA4 CLDN1 CLDN10 CLDN16 CLDN8 CLEC2L CLMP CNGA1 CNIH2 CNTN1 CNTNAP1 CNTNAP3 CNTNAP3B CNTNAP3C COL12A1 COL3A1 COL4A1 COL5A1 COL5A2 COL6A1 CORO6 CP CPM CRIP2 CRISP3 CRNN CSGALNACT1 CSPG4 CST2 CTHRC1 CTSE CUBN CXCL11 CXCL14 CXXC5 CYP4F11 CYP4F2 CYP4V2 CYSRT1 DACH1 DACH2 DBNDD1 DCN DDIT4 DGKG DLK2 DLX2 DMBT1 DMBX1 DMGDH DNM3 DPYSL2 DSC3 DSG3 DTHD1 DUSP9 EBI3 EDAR EDDM13 EDN2 EEF1A2 EFEMP1 EFEMP2 EFHD1 EFNA3 EGF EGLN3 EGR1 ENKUR ENTPD3 ERVFRD-1 ESAM ETV5 EXOC3L4 EYA4 EYS EZHIP F2R F5 FA2H FAM124A FAM20A FAM20C FAM219A FAM78B FAT4 FCGBP FGFBP1 FGFR3 FILIP1L FLG FLG2 FLRT3 FMO3 FMOD FOXO6 FRY FTL G0S2 GAS1 GAS2L3 GASK1B GCKR GCLC GCLM GCNT3 GDF15 GFAP GIMAP8 GJA3 GJB2 GJB6 GJB7 GK GKN1 GLRX GLUL GOLGA8N GOLT1A GPAT3 GPC3 GPC4 GPM6A GPR141 GPR143 GPR20 GPR85 GREB1 GRIK2 GULP1 GXYLT2 HAS2 HCFC1R1 HEPHL1 HERC5 HHIP HID1 HKDC1 HLA-DPA1 HLA-DRA HLA-DRB1 HLF HMOX1 HNMT HOXD10 HOXD11 HP HRNR HSPB8 HTRA1 IFIT1B IFIT2 IFNB1 IFNL1 IGFBP2 IGFBP5 IGFL2 IL11 IL13RA2 IL19 IL1B IL1RAP IL20 IL20RB IL24 IL2RG IL32 IL36B IL36G IL36RN IL37 IL6 IL7R ILDR1 INHBE IPCEF1 IRAG2 ISG20 ITGB2 ITPR2 IZUMO4 JPH2 KALRN KCND3 KCNJ2 KCNN3 KCNQ4 KCTD11 KEL KIAA0319 KIF12 KIF20A KLF2 KLHL4 KLK13 KLRC2 KLRK1 KNDC1 KPNA7 KREMEN1 KREMEN2 KRT13 KRT15 KRT4 KRT5 KRT6B KRT80 L1CAM LAG3 LAIR1 LAMB4 LASP1NB LAYN LBH LCE5A LDHA LFNG LGALS1 LGALS7B LGI4 LHB LHX9 LIPC LOC122455342 LOX LOXL2 LOXL4 LRFN1 LRP1 LSP1 LTB LTBP1 LUZP2 LYNX1 LYPD2 MAF MAMDC2 MAMDC4 MAOB MAP1A MAP1B MAP2K6 MATN2 MATN3 ME1 MEGF6 MGAT3 MGAT4C MLLT11 MMP19 MMP28 MMP9 MOV10L1 MPDZ MRGPRX3 MSLN MSMB MSS51 MT1G MT1X MUC1 MUC13 MUC16 MUC20 MUC5B MXD1 MXRA5 MYCT1 MYH11 MYLK MYO15B MYPN NAALADL2 NALF1 NCF2 NDRG1 NELL2 NEU4 NEURL1 NEURL1B NEXN NFASC NHS NKD2 NKX1-2 NLRP10 NMNAT2 NMUR2 NNMT NOS3 NOX1 NPIPB7 NPNT NPSR1 NR2E3 NREP NRG2 NRROS NTRK2 OASL OLFM4 OLFML2A OR2I1 OSGIN1 OTOF P4HA1 PACC1 PALMD PAPLN PAPPA PARD6A PAX5 PBX1 PCDH15 PCDHA11 PCDHB10 PCSK4 PDGFRA PDZK1IP1 PEG10 PFKFB4 PGBDF PGLYRP3 PGLYRP4 PHACTR3 PHYHIPL PI16 PIK3C2G PIK3IP1 PKN1 PLA2G2A PLAAT2 PLAGL1 PLAUR PLCB2 PLCG2 PLCXD3 PLOD2 PLXDC1 PLXDC2 PMAIP1 PODNL1 POPDC3 POU3F1 PPARGC1A PPFIA4 PPM1H PPP1R12B PPP1R1C PPP1R3G PPP2R2B PROCA1 PRODH PROS1 PRR15 PRR29 PRSS1 PRSS12 PSG6 PTCHD4 PTGES PTPRN2 PTPRQ PWWP3B PYROXD2 RAB5IF RAB7B RAET1L RANBP3L RAPGEF4 RASSF9 RBM11 RBMS3 RBP1 RENBP RETREG1 RFX6 RGS16 RHEBL1 RHOF RND1 RNF128 RNF152 RNF183 RNF223 RNF224 ROBO1 RPE65 RSAD2 RUMY3 S100A7 S100A7A SCARA3 SCD SDC2 SELENOM SELL SEMA5B SEMA6A SEPTIN4 SERPINA1 SERPINB13 SERTAD4 SESN3 SGSH SH2D3C SH3RF2 SHISA3 SIRPA SKAP1 SLC16A6 SLC1A3 SLC26A11 SLC27A2 SLC2A5 SLC34A3 SLC35E4 SLC38A4 SLC60A1 SLC6A20 SLCO1C1 SLCO2A1 SLITRK6 SMOX SNAI1 SNAP25 SNCAIP SNURF SOBP SORBS2 SORL1 SOWAHB SOX2 SP140 SP6 SPACA6 SPAG17 SPANXB1 SPANXD SPARC SPDYE17 SPINK5 SPOCK3 SPON2 SPP1 SPRR2F SQSTM1 SSTR5 ST8SIA4 STEAP4 STX11 SYNE3 SYNGR1 SYNPO SYT16 SYT7 SYT8 SYTL5 TAS2R19 TCAF2 TEK TENM2 TENM4 TEX14 TFEC TFF1 TFF2 TGFB2 TIGD3 TIMP4 TIPE1 TIPE3 TLE2 TLN2 TLR5 TMEM125 TMEM178B TMEM45A TMEM47 TMEM61 TMPRSS11A TMPRSS11D TMPRSS11E TMPRSS13 TNFRSF8 TNFRSF9 TNIK TNNI2 TNNT3 TNS1 TP73 TPRG1 TRAF3IP3 TRAPPC6A TRMT9B TSHZ2 TSPAN2 TSPAN8 TTC39A TTYH1 TUB TUBA1A TUSC3 TXNRD1 UCHL1 UCHL3 UNC80 UPK2 UPK3B USH1G VAV1 VAV3 VCAN VEGFC VEGFD VGLL3 VIM VSNL1 VTCN1 VWA2 VWF WARS1 WDR93 WFDC5 WNT10A WNT10B WNT4 WNT5A WNT6 ZBTB32 ZDHHC11 ZNF488 ZNF608 ZSCAN16
Column: 5361241.f4.xlsx-EC_D_heatmap_list-Table_S3_Lists_of_differentially_expressed_genes
Caption: Table S3: lists of differentially expressed genes  Click here for additional data file

Paper: PMC9338737
